Paper: PMC2768447
Source: Rummagene, which extracts columns of genes from supplementary tables. Genes are given as human symbols even where the study used another organism, and not in the table's order.

Column: 6605330a.nxml--Unnamed_0
Caption: we performed gene expression profiling of SP cells using cDNA microarrays. As shown in **Table 2**  List of genes upregulated in SP cells of MFH2003Gene symbolANKRD11SLC2A4KIAA1440SURF6VPFC20orf14PHLDA3ZNF19MCL1APOENR4A2IRX3GNB3NLRP12PTNABCG2APOL1MDFIPRSS15MSX1LDLRLMNAMVK
Genes (22): LDLR, LMNA, PRPF6, MDFI, LONP1, NR4A2, VEGFA, MSX1, APOL1, GNB3, ABCG2, ZNF19, PTN, ANKRD11, MCL1, PHLDA3, MVK, APOE, IRX3, SLC2A4, SURF6, NLRP12
